Source: Rummagene, which extracts columns of genes from supplementary tables. Genes are given as human symbols even where the study used another organism, and not in the table's order.

Genes (2196): GRWD1 ETV3 CACNA2D2 RGN ISG20L2 DCUN1D3 ZNF592 NAGA FDX1 MRPL18 EED HNRNPH2 DBT NIPAL1 PANK1 TASOR STAT3 FDXR LGALS8 NPC1 UNC13B CHCHD7 SUPT6H HK2 MIX23 PIP4K2A CPD CLTA GLA NOP56 DICER1 TBC1D2 USP48 NAA11 COL17A1 SEPTIN10 MRTFA CKS1B U2AF2 KIF21A HSPA5 RSL24D1 DSP SFXN1 CRKL SFT2D2 ESCO2 GLMP CXCR4 GALNT3 HOXD1 ZNF185 DUSP10 SEPSECS MYCL USP10 NUPR1 F3 ATP6V0D2 TOMM5 CALCOCO1 ADK TIMM8B SRSF6 ATP5MG SEC23A BNIP3 GALNT11 RAB31 AAR2 SORBS1 KIF11 COQ7 YPEL2 MARF1 SLC30A1 ARID4A GRAMD1B TMEM165 BRD2 PHGDH ZNF239 PYGL ARL4C RRP1B TMEM109 SLC12A7 ZNF248 DDX19A TTK PUM1 USP1 PALLD TNFRSF19 UBA3 RIOX1 KIT ATOSA MYL6 ANXA7 UACA GDI1 TRIP11 IFFO2 FAR1 PLAGL1 PPP1R18 JUND ZNF529 ZNF764 POU5F1 DKK3 CCNT2 SCAMP2 ELMO2 PODXL SBDS GM2A APOOL TMPO MTFP1 SETDB1 GGCX SPAG5 NMNAT1 MAPK4 ICMT TUBE1 TMED10 CLSTN1 NHERF1 SELENOS UBE3B CKMT1A TWNK CDK12 SAP18 BRD9 ARHGEF18 IRF6 F2R ZBTB38 CD86 PFKFB2 HOOK3 ANXA8 AGL INTS6 SLC37A2 KMT2C ZNF236 ARL4A GCSH PPRC1 PLK2 BID ATG3 AHNAK CHP1 SALL4 RANBP1 ZNF470 MKI67 SMIM1 MROH1 MRM2 SLC26A6 AKR1A1 DEGS2 MST1R NEDD4L PAPPA ZNF704 KLF7 KMT2A SERINC1 LIG1 THBD FGFR4 QDPR DYNLRB1 PAIP2B THNSL1 DACT1 KDM7A RELCH ESYT2 LRP1 UBE3C MAP4K5 TCEA3 ZNHIT1 SS18L1 IKBIP PPP1CC MCCC2 ST6GALNAC4 FAF2 ZNF462 ZBTB18 LMTK2 SHCBP1 FADS2 PA2G4 RAB17 EIF4EBP2 PARVB FBXW4 SMG1 MACC1 PKIA PELI2 H3C6 CATSPERG MGAT5 ATP8A1 SERPINB6 ATP6V1A ODAD3 ZBTB7A SPTBN1 ADAM19 EEIG2 RAB11FIP4 TOPORS GLO1 MAD2L1 RIN3 ARRDC4 EIF3B HDAC5 KLK12 TAF11 LAT ARL5B FOSL1 FGD6 FAM13B LRRC59 PM20D2 PSEN1 KLF4 PCK2 DPPA2 PRDX6 HYOU1 NIPAL2 PKN1 BCAS2 ARMC7 TJP2 PAICS TMEM87B SLC7A6 PPP1R14B KIAA1217 KHNYN CHRM4 E2F8 ACAT2 DPRX CHERP NXF1 CDK4 FBXO33 FAF1 BHLHE40 CD200R1 BTBD2 SH3GL1 LYAR MRPL15 ABCA12 FAM151A G3BP2 MYBBP1A A2ML1 ATP5PD KIF23 KDM5B CTSV PTBP1 ADAMTS9 ASPRV1 RANGAP1 WWC3 ZSWIM6 RMND5B SLIRP ATP5F1C ACAD11 ISYNA1 DVL1 PIH1D1 TKTL1 SLC25A32 IL6 NUP98 ADNP2 SLF1 MAP2K5 UXS1 ALAD STAT5A GCA DDX42 BCOR MEP1B MAU2 EVI5 GNG2 STX7 DBR1 AKNA OTUD4 PXMP4 ZNF654 ZNF598 YY1 INTS3 PFKFB3 CCNB1 SQSTM1 NDUFA12 TP53INP1 RASA2 KRIT1 METTL4 SCNN1A TG ATF4 XRCC6 MRPL12 PCGF3 UQCRQ GSN TOP1 LRP2 MSH3 UBQLN2 NCAPG CHD3 CRABP2 SLC7A7 NUP62 GPAT3 TOMM40 PARP4 B3GNT2 FBXO30 JMJD6 RAB3D NME6 APAF1 MLLT10 TNFAIP1 MCM4 MAP7D1 CPEB2 PHYH USP43 RALA PLET1 NFAT5 POLR2E SRCAP DOCK6 PARD3B ERP44 CRIM1 ELL2 RUFY2 UBXN7 ZNF800 MYEF2 CHD1L HECA IVL SUGP2 PGM2 GPI INIP MDM2 RBM27 PGPEP1 FAM81A TRPC1 PEX7 ACTN1 DHRS1 SMPD3 LARP1B RAB24 ABRACL PTGFRN USP22 MARCHF7 METAP2 ERH ZDHHC2 SLC34A2 CKS2 SLC10A3 INO80 CENPF LHFPL2 DCTPP1 SCAF4 ZNF182 CDC42EP4 PON2 FAM3C SMURF1 DENND5B CAPG ESRRG EPHA4 SCD CEP20 MFHAS1 ACYP1 CLN8 SRSF5 FNDC3B NUCKS1 RBM4 GHITM ZNF76 KRT7 RHOU H2BC5 OXR1 MCPH1 RFFL TMCC3 SLC24A1 CDC27 MREG MCOLN2 IPMK SPIRE1 SEPTIN9 SH3D19 BEND3 SF3A2 SFPQ OGA RALB TMEM9 UBAP2L VCPIP1 FCHO2 FGD3 SNX12 CRYAB SON CACNA1E IDH1 DUSP14 RNF122 KATNAL1 ATP13A3 CTDSP2 DHX9 SPRTN NDUFA2 CDC37 CDC6 CNOT1 PTK7 CAB39 SIX4 PHRF1 TBC1D9 ZNF260 APP PRKCA CYP2R1 TLN1 SRC TAF1D TXN MAP1B POLR2C RAN ZBTB25 HMGB3 PDSS1 EIF5A ZNF484 GOLGA7 RAD51B ETS2 LRRC8E TOMM70 TRIM33 ILDR1 SLC41A2 ANO5 FARP1 ERF AKIRIN2 GPR137C MGAT2 TRAM2 RUFY3 AFF4 WDR48 DIAPH2 ZNHIT3 TBC1D14 XPC USP54 POLR1C ZBTB37 FURIN ZFPM1 USP42 SLC35A4 LATS2 SLC19A2 ABTB1 PHF11 TFAM SLC17A5 ACAD10 NIPAL3 CEMIP ARG2 CDS2 ANXA1 MINPP1 STXBP2 CERS2 CDSN RUSC2 SLC22A5 LY6G6C GALNT1 LAMA5 CYBRD1 BLTP3A SLC13A4 HIP1R ARL8B PTPRF SYNE1 BTRC RHNO1 PC ZNF692 TMLHE TRIM15 SERTAD3 ZNF283 MPP1 PPP1R26 EMG1 PI4KA GCLM RHOV TXNDC16 MARCHF8 ELF3 ATF6 TMEM260 SLC10A1 INPP5D ARPC1A ETS1 PLK3 TUBB4A AHCYL2 NOX4 PAPLN NHERF2 HIPK2 ZBTB33 MYC RRAS2 PALS1 MEIS2 RBM47 DDX18 SRSF1 KIDINS220 ALCAM ENTREP1 CD81 MANEAL HSPA8 FYCO1 KMT2D CIRBP PABPC4 PIGH ENPP4 OXCT1 SLC38A2 HNRNPM ENGASE TRIO EIF4H MAN1A2 DHX15 COLGALT1 LZIC HBE1 ATF7IP2 RBPJ MAFG HIPK3 SMIM10L1 SPINT1 SAMD4B SLC39A1 HACD2 DDHD2 HNRNPA3 ZBED5 ANK2 RC3H1 EIF4G1 GMNN TENT2 NUDT3 DYSF FBXO25 RASAL2 EIF2AK1 LAMC3 AQP9 RNF19A CANT1 CDC42SE2 S100A10 UFD1 PIK3CB PKP4 DOCK9 FAM111A MARK4 MAN2C1 HABP4 PLEKHG2 NSA2 DIP2A EEF2K LSM8 HACE1 CSRP1 POC1B KPNB1 ASNSD1 RRBP1 NPAS2 SLC43A2 BMPR1B ACAT1 CDV3 POLR2B TMEM86A CPT1A MCM10 MSN ARID1A DUSP5 JADE1 CTSB STX17 LBR FLNC AP2B1 PPIA AGPAT5 TDRD1 CBX4 SRM SLC1A3 NUMB SLC20A2 PPA1 TBC1D15 SNX9 ALG13 CPPED1 HSP90B1 PRMT1 DDIT4 VWA5A CACNA2D4 DUT GPR160 ASPM LYRM7 IER3 LACC1 ANXA2 PEA15 SUPT4H1 PPP3CB SLC26A4 GPR143 EFR3A AASDHPPT LAMB2 OSBPL1A LASP1 INPP5B ZDHHC5 EFS R3HDM2 SRPRA AK3 SMC2 SINHCAF EPS15 HPRT1 TUBB2B MMUT PLBD2 SNX7 APPL1 PTGS2 MGLL NFKB2 ZKSCAN7 MAPK3 LYRM9 DEPDC5 VPS33B ZFP62 TRAPPC11 BIRC5 FOXP1 KTN1 GOLGA1 IVNS1ABP VEGFB RAB32 PKD2 CCDC25 MEAK7 USP31 MOCS1 SPOPL METAP1 NOCT NID1 STOM CCDC14 ZNF385D TRIM28 DCLRE1C MTHFSD NOB1 LRATD2 TMEFF1 METTL2A FAM131C RBM25 ADAMTS1 AFG3L2 CNKSR3 PORCN BTG2 RDH13 LRIG1 SLC25A10 AGPS ARHGAP5 PPP1R15A SF1 ATP1B1 CARHSP1 PLCD3 DNMT3B REXO2 LAMA1 HCFC1 ACVR1 CHPT1 YAE1 MID1IP1 ARID3B REPS2 MCM3 CITED4 SUOX CASP8 PDHB STXBP4 BRPF3 LMNB1 GRHL1 RAB3GAP2 TMEM65 NTNG1 PPP1R21 VEZT EGLN1 RSU1 TAMM41 MOB3B ADI1 AAMP ALS2 DUSP11 TXNDC11 SEPTIN11 ANKRD1 PTPN13 SLC39A8 ANXA4 ARF1 SH3BP5 UBASH3B MAP3K4 ATF3 VCL ARHGAP11A MIMS1 NSD1 PRELID3B LSR DPPA3 OAS2 NEURL1 DHX38 POU5F2 DLC1 ARHGAP33 SPP1 LAMB3 LARP7 NFKB1 FUT4 CAMSAP1 HMGN2 DUSP1 MAN2A2 KDM1B TIMM8A RBM39 PIAS4 PRKD2 SURF4 DSG3 PDHA1 DNAJC10 SNX2 GADD45B CHAF1A PTPN11 MGST3 AKAP6 BAD GALNT7 USP30 FHL3 APOA1 ASCL2 NCLN SUFU RALBP1 DLGAP5 CCNI CAMK2D LYSMD4 BTG3 ARHGAP17 WDR76 AGGF1 LENG8 SMIM13 ZBTB8A ARHGEF26 WASHC4 ACTR8 AAK1 ACAA2 ZDBF2 ZNF674 SULT1E1 GSR DNAJC11 OTUD1 RDX CCDC85C PTPN9 WDR7 CSRNP1 RHOT1 ABCA7 UBTFL1 ARID5B CERS3 TPBG NAV2 PEAK1 CLDND1 TBCA MGAT4B CENPE COPG2 AASDH HNRNPA2B1 ABR HSPA12A SRA1 EGLN3 OVOL2 OSBPL6 DGKA ANKRD13A H1-6 HEATR5A TGFB2 RALGDS PCDH1 DYRK2 UBA6 SOX17 MTCH2 HENMT1 HSPD1 CACYBP APC CDYL2 MYO1D PARP1 PREP PMAIP1 ALYREF HDAC1 SPNS1 MTFR1L NFYA SMAD5 HIGD1A HMOX1 JPT2 SEMA3G ZNF114 SLC43A3 CLDN6 SH3BP4 ACAA1 FOXJ3 NKAIN2 EP300 MME TFCP2 ZDHHC4 MTUS1 ECE1 SLC49A3 SLC25A44 UPP1 ARHGAP35 MRPL10 DOCK11 GCNT3 SLC12A6 STAT5B DESI1 GPR137B FTSJ3 TAGLN2 RNF130 SCOC LIMS1 B3GNT5 STYX SLC24A4 NECAB3 MATCAP2 PLEKHA1 PTGES DENND4A CASD1 SLC35A3 ABCC2 KNL1 SGIP1 CDO1 PANX2 CAPNS1 JUP COA7 ZMYND11 TCN2 LAMB1 PRUNE2 ZNF184 NUP153 RFESD AKAP1 FAM185A SLC25A11 MED26 CABIN1 ZNF277 RNPS1 RBM12 EPB41L5 PRPF38B MRPS6 HOOK2 CREBBP VPS36 SIPA1L1 TAF4B PLA2G4A CD109 RPAP2 DNA2 EVPL ATP5MC1 DSC3 MDK ZNF703 HNF4A APOA2 CD99 ERMP1 DKC1 ALG10 PPP1R15B REL SUN1 BLTP1 RORA CLIC6 TCP1 LARP4 SSH1 PAWR CYP1A1 DCAF8 POLB NSUN2 TRIM8 DHRS11 DEPDC7 CNN2 DDX39A ZBTB2 SSR3 SERTAD2 JUN FLNA NRP1 PLD3 PUS3 EOGT TXLNA ITPR3 NUTF2 STXBP3 ZNF644 CCDC68 RHOB MRTO4 PBLD CKB IER2 MPZL1 CHEK1 FN1 CHRM2 MCL1 RPS6KA3 AGTPBP1 ZNF197 CERS5 SKP2 ARSB CNBP SYNE2 UQCRC2 PTPN3 CANX BLM CHMP2B ARHGEF2 NOSTRIN SACM1L COPZ1 SLC6A8 RDH11 HIBADH KCTD1 EPS15L1 MTMR2 PGBD5 POLE3 NCOA3 ANXA5 HERPUD1 PAPSS1 INAFM2 RASGRP1 TFAP2A MADD S100A11 CORO1B PLBD1 PYCR1 ERGIC1 TMEM63B NUDT4 YBX3 MICALL2 KATNBL1 TJP3 ARL6IP5 HS6ST1 TMEM33 RASSF4 ARMCX1 TYSND1 SLC40A1 CREB3L1 MMP14 ECHDC1 MBNL1 GLUL RCAN1 TRA2B IL17RD NUAK2 SVIL BTBD1 MYRF HEATR3 JADE3 LARGE2 DIPK1A MRPS30 TIMM50 XBP1 TM4SF1 GDPD5 NTAQ1 CACNB2 ATP5ME SEPHS2 DLG3 ATP6V1E1 ARL14EP GART PMEPA1 PEX10 NCOR1 DOP1A MYH9 NUB1 USP36 CISD2 UCHL1 SLC46A1 PLOD3 RCAN3 GRB10 ADAM9 METTL6 TMED4 CSRP2 OSER1 FMR1NB TNFRSF21 LIPE TALDO1 DNAJA1 NDUFB10 PTMS JAKMIP3 CDC42EP1 GSTA4 YTHDF2 PDGFRA ACOT6 HDAC7 AXIN2 TMTC3 PURA CERS6 FSIP2 MSRB1 FUS RRS1 HSPH1 PCYOX1 OSTC FAM169A OPLAH ALAS1 AMT RHOD GPATCH2 KIF1C IGFBP2 ENOPH1 CDK6 TYK2 RND3 C4BPA EPB41L4A CD47 RRM2 NASP RIPK4 WDR11 PTPRJ CRISPLD2 MSL1 CDT1 TRIM10 IDH3A UBE2M PHLDA3 CEP250 ATXN7 HNRNPC ESRRB P4HA2 EIF4E3 KCNQ5 KYAT1 KIF1B FXYD4 NFKBIB SEMA4C MBNL2 EDEM1 SOS2 SGF29 SART1 RUNX1T1 OSBPL10 HNRNPL PGRMC1 SLC2A13 ACADM SLC6A9 WWTR1 ABCB1 MECP2 FGFR2 AIF1 RHOQ CCDC15 UBE4B PRTG GTPBP2 APOE TFRC ETF1 RAB7B MIB1 MAPRE2 ATL3 VGLL1 OAT EMP1 NUCB2 ABAT UGCG RPAP3 RAB6A LAMC1 ASAH1 ANKRD52 SLC28A3 BSDC1 PECR PPM1H NANOS1 STT3B ATP6AP1 SNIP1 ITPR1 PRR13 AOPEP ITPRIPL2 EI24 DTWD2 ZNF792 RBM10 HAVCR1 DOCK5 PCGF5 DIS3L CCDC112 IPPK CLK1 GPRC5B PLEC KAT6A ATXN3 PEPD SH3RF2 NICN1 TBC1D8 RAB3IL1 ATG4B MYOF SYCP1 MCM7 LMAN2 SCEL NDUFAB1 RWDD1 ELMOD2 SNX8 CCNA2 KLF11 RIPOR1 DEPDC1B MCM5 POLE SLC37A4 CDC42BPB ADGRA3 DHFR ZNF24 GNB2 NAA50 ACTL6A VAT1 SLC16A14 FBXW7 KLF10 RPN1 SLC46A3 SND1 SPTSSA CAP1 SATB2 SPRY4 UBALD2 CDKN1A BRIX1 PIP4K2B DEF8 ZNF296 LRRC8D DNAH10 CHST9 SLC39A4 AFF1 ATP5MC3 DOCK7 MEPCE PXN SPSB1 RASGRF2 NT5DC1 GRHL2 SAR1A CPLANE1 NCOA4 MON1B LCT CEBPB CCSER2 SOAT1 KIFC1 AP1B1 SLC37A1 TRADD GAB2 MRPS22 LATS1 SKA3 PLCG2 ATF7IP TMEM170B PFKL EIF4A1 SMPDL3A CASP10 ACTR2 UFM1 AP3D1 ERC1 FEZ2 KIAA0319L MATR3 PANK3 RAI14 PDK1 TGFBR3 FBLIM1 PLPBP CEBPZ SESN2 SETDB2 PPP3CC COX7A2L IRF2BP2 LYN RAB21 TTN CHCHD4 ALDH1L2 KCTD10 CAMKK1 PRKAG2 DKKL1 MRPS12 ZMYM6 VANGL1 PJA2 SPART CAVIN1 POLD2 PPDPF CAST NOP2 KLF17 ZNF384 RREB1 FGF2 IQGAP2 MAP3K20 LGALS3 CLCN5 AASS AMMECR1L CPS1 DYNC1H1 CEP68 VNN1 SPTY2D1 PDGFA ZBTB26 TM9SF2 RRP8 LRRC58 ZFP91 GK HTATIP2 FBLN2 PACS1 NDUFB5 SERPINB1 DENND2D EPHB3 ZNFX1 RAP1A DNPEP CNIH1 OGT SDF2L1 PHKA1 RHOG CASP8AP2 MYL9 HNRNPK SRXN1 ZBTB39 DHX32 HNF1B ABHD4 CPNE3 ID4 CEP290 KIAA1549 L1CAM ZCCHC14 IER5 EPB41L3 SLC31A1 RHBDF1 BRI3BP DDIT3 ZFP30 SLC66A2 LZTS2 ATP2B4 GABPB1 SMAD2 GPCPD1 RPRD1B DMXL1 FYB1 PTAR1 PPP6R2 DPH2 SELENOF MYH14 PTP4A1 PLA2G15 R3HDM4 KITLG DDOST DDX3X BPTF TGFB1 NLRX1 IQSEC1 OTULIN SRSF10 ORC1 SMAD4 BRDT ARHGAP18 MAPK6 GOLGB1 MKNK2 PPP1R10 GRK2 ZFP64 TOPBP1 ARAP2 HYCC1 MCM2 PNPLA6 SMPD2 ZNF318 PIM2 CTSC TMED8 SLCO4C1 NBEAL1 MOSMO CCNB2 SH3BGRL3 ADAM33 NTN1 CHAC1 OPTN TCP11 CHD9 B3GALNT2 PRKCI KCTD6 KIF13A EXOC1 LGALSL LDHA STX6 DIP2B IGF2BP1 NDUFB6 NME2 UBC BTAF1 CLDN8 EPC2 NDFIP2 GJB3 CTNNA3 NARS1 KLHL15 PHOSPHO1 COL4A1 CEP85 SHF ANKRD50 SIRAL1 INCENP HSD17B10 ZNF33B NUCLEOLIN ZDHHC9 PTPMT1 MAPK14 RTRAF RABGGTB PLCB3 MYADM INPP5F CTSK SLC38A9 PRPF19 TUBGCP3 ZFAT SLC30A2 SUCLA2 HSPE1 SAT1 KLHL27 ARID2 GINS3 ALKBH5 RHPN2 TMEM268 ITGB5 CALHM5 ARRDC1 TNKS2 CMC2 DDX39B GABARAPL1 THAP5 RBM4B R3HCC1L COASY MBOAT1 RBM3 DENND5A HERC3 UBE2F FH ZNF142 PPP1R9A HMGA1 PI4K2B RCHY1 UBE2H TSC22D2 GLT8D1 FCER1G TIMM13 TRPV2 TOP2A DARS2 H2AZ1 LPIN1 ATP13A2 MCRIP2 SSB RCSD1 ZNRF2 CDCA8 MAGI1 ATP1B3 FADS1 PIM3 KPNA5 ZMAT3 SLC25A30 PPM1F ACO1 XRN1 STS MIEF1 TTI2 ATP5F1A REXO5 BET1L GPD1L NDC1 SLC7A5 PARP9 METTL9 TIPARP CPEB3 METRNL CD55 CHMP3 CARNMT1 UEVLD USP53 SUSD2 PRKAB2 LMNB2 SLC19A3 NFU1 RAB38 UBR7 MSX2 TTF2 SIRT1 DYNC1I2 SKIL DPM1 SMCR8 MAP1A PPL TXNIP SUPT5H SNRPC NOS3 RBM19 TEX19 SLC16A6 TSR1 ABHD12 PRKCB TMED2 SGMS2 VPS8 HP1BP3 HSP90AA1 HEBP2 CHD2 TRMT1L STK40 CAT TMX2 HNRNPF NOTCH2 PSPH B3GALNT1 SLC16A1 GJA1 FTL ALG5 BCLAF1 SCARB1 CALCRL TMEM106B MPC1 FANCF PMM2 DNAJB9 ARMCX5 PROS1 RHBDD1 CASS4 CLIC4 SLC2A3 ZNF567 GSPT1 STK24 DAG1 ATIC BCL2L11 NHSL3 BBX JAK1 RAB1A TBC1D13 TCF7L1 OSTF1 EPHB4 CPNE7 FEN1 HEXIM1 MRPS23 UBE2I SOWAHB USP28 SEC24A ZFP42 ATP1A1 CDKN3 GATA3 VPS13D NOP53 ZNF514 CUBN EPPK1 MYBL1 NOP58 LDHB NOLC1 KIAA0753 TP53BP1 ZNF322 STK17A BAK1 CBLL1 MTA3 TPM1 STK36 ZNF354A STK10 MARCKS LPGAT1 SLCO2B1 SLC20A1 PRPS1 MGMT ATP5F1D CAMKK2 DPAGT1 TMEM115 MYO6 SERP1 TIMCC PITPNM1 EBNA1BP2 WARS1 G6PD GTF2H1 ABHD18 RABGGTA IST1 FBXO42 ARRDC3 SEMA5A NDUFAF4 RNF157 ANXA3 TPM4 SWT1 TGDS GABRP RBMX ZBTB20 DRAP1 BTD TSR2 DNAH9 GGH MAGED1 EWSR1 KDSR TRIB1 DAB2 MCFD2 TP53BP2 SF3B5 SORT1 GOLT1B PIKFYVE TIMD4 FRMD4A FUCA2 TAP1 ARAF RHOBTB2 FRAT2 H1-2 FBXO5 HERC5 SLC25A13 ACTA1 MARCHF5 TARBP1 CIAO2A DHRS4 APBB3 SLC15A2 UBE2Q2 STMN1 TIMM21 MAP4K4 CALD1 EFNA1 RAB11FIP1 RALGAPA2 CCN2 FZD3 KIF3C UBE2G1 ADAP2 BLTP2 VIM MSH2 CALR PQBP1 NOP14 AEBP2 POLE4 ARHGEF5 ABHD17C WAC CHD7 KIF1A FGD4 POU2F2 LPP ETNPPL ULK1 HSPA4 AFAP1L2 KANSL3 UBE2S SLC25A3 MICU3 MTHFD1L AIMP2 ZC3H6 SLBP RNF103 PCF11 BCAR1 UNC119B DAZL DCLK2 RTL6 PXK KGD4 ZNF207 SRSF2 SMC4 TEP1 MARCKSL1 ENDOD1 FOLR1 PTPDC1 DUSP6 HSD17B12 ZFP90 ME1 ACSL6 PDE2A FAM20C GINM1 RBM7 STARD3 EML2 BZW1 HBEGF HYDIN MFAP5 RDH10 RAB3B SH3RF1 SLC2A2 METTL21A MYNN GSS ASPNAT TINAGL1 GRAMD2B SH3YL1 SLC11A2 PXYLP1 CKAP4 GAR1 HELZ2 NPM1 PRRG4 B4GALNT3 MSANTD4 RFWD3 LSM11 SGK1 P2RY2 APOC3 HBP1 COQ10B CNTFR PPP1R12B CHIC2 SNRPB ADIPOR2 ARIH1 PPIP5K2 H1-5 MAGEF1 PLCD1 CBFA2T2 CPSF2 DNAJC16 GTF3C3 GADD45GIP1 TPM3 SOWAHC SRSF12 ZIM2 EIF1 ZYX BCL7A CERT1 EFCAB14 ZNF608 MTA2 MYL3 TES PPP4R3A PELI1 PLOD1 TXNRD3 PTCH1 LMO4 MRM3 TATDN3 TACC1 KLHL8 WDR72 MLLT6 AZI2 FGFR3 IQGAP1 MESD ZDHHC21 SLC2A1 GSK3B ATG2B PRELID1 PDXK VDAC1 SMAD1 YPEL3 NIPA2 KLF16 TERB1 ORC4 NOTCH3 SESN1 SMARCA2 HIGD2A MRPL51 ITGA5 ZBTB34 CASQ2 H1-1 EPHX1 SLC29A1 VEZF1 NDUFB11 C2CD2 MACF1 ILF2 ERRFI1 SMTN NANS CHST14 MIPOL1 VPS13A LRIG2 TGFBR1 TENT5A C3AR1 PHYHD1 ASS1 YPEL5 COG6 ZNF518A AKR7A2 KMT5C DZIP3 CTSD VAMP8 PLEKHA8 OSGIN1 CEBPD OCIAD2 ARL8A UGP2 PPP5C FAAH TMBIM1 SP1 XPNPEP3 IKZF2 ESYT1 SPG11 SEC61A1 NTPCR POLK SLC3A1 BTF3L4 PHKB CDKL2 SLK LGALS1 NAA10 PKD1 UPRT ARL16 SLC36A2 EZR ATP6AP2 TBC1D16 DOCK8 ATP6V0A4 MASTL GOLGA4 PHOX2A HLCS SLC19A1 ATP8B1 GATA2 CNOT9 LGR4 UQCC3 FAM8A1 ADAM10 MIA3 PPP1R16B KRT19 CYB5A MMS22L DAB2IP STIP1 LRPAP1 LAP3 OTX2 LRRFIP1 LRRC28 ERBB4 RPL10 ALDH7A1 PLA2G4F TMSB4X BTBD3 GLRX ATP6V1C2 TFE3 CCN1 ARHGAP29 TRAF3IP2 KCNG3 ELF1 AMER1 ITSN2 EIF2B5 SPECC1L ENC1 EXOG PHF21A H6PD FAXDC2 PXDC1 WSB2 LIMA1 CLUH IQGAP3 BRMS1L CPXM1 SERPINB5 AKAP7 FAM204A ZBTB44 TOP3A WRAP53 SERPINE1 LITAF GABPA EIF4G2 SH3PXD2A ARHGEF16 NCK1 DGKH ISOC1 DCUN1D2 M6PR ARL5A PHF3 ARG1 TBC1D9B MYO9B CFL2 SUV39H2 CDCP1 DMAC2 FEZ1 PLRG1 SYNGR2 CIB2 BRWD1 SF3B1 C1QBP UBR5 DGKZ SLC13A5 SLU7 MAP3K5 RCN2 GBX1 KIF3A CRTC1 PNPT1 SLC25A5 NPHP3 TTC3 MANF ECPAS BLZF1 FERMT1 GLRX5 ADD1 TENT5B GIN1 IDH3G EYA3 TECR PCNA NHLRC3 TRIAP1 GIGYF1 GABBR1 EIF3A BCLAF3 RBM22 GPBP1 ABHD6 SORBS2 CEP170B GPAM SLC7A3 SLC60A2 CORO1C ABHD14B VPS13C RBBP7 CROT SNX18 RBL2 EZH1 CSTF3 UQCRC1 SRD5A1 IL4I1 MAPK8IP1 NAAA PDK3
Column: 40104_2021_672_MOESM7_ESM.xlsx-Table_S1_AnnotationDEG-Gene_Symbol; 40104_2021_672_MOESM7_ESM.xlsx-Table_S3_Membership_Embryo-Gene_Symbol; 40104_2021_672_MOESM7_ESM.xlsx-Table_S4_Membership_Oxidative-Gene_Symbol; 40104_2021_672_MOESM7_ESM.xlsx-Table_S5_Membership_cellarrest-Gene_Symbol; 40104_2021_672_MOESM7_ESM.xlsx-Table_S6_Membership_StressResp-Gene_Symbol

Genes (45): SH3YL1 CYB5A CENPF SUCLA2 HACD2 GALNT7 GSTA4 PLBD1 VAMP8 CERS6 RALGAPA2 SLCO4C1 CAT MKI67 GM2A PIP4K2B NUCKS1 AMER1 SLC2A13 TXNDC16 PRUNE2 GPAT3 LIMS1 FAM131C FDX1 CLN8 SLC49A3 SLC17A5 PDHB SMPD2 HAVCR1 MCOLN2 SLC10A1 GATA3 SLC43A2 ACO1 GPAM DAG1 KITLG MOB3B ATP6V1A PDGFA TM9SF2 ANXA4 SLC24A4
Column: 40104_2021_672_MOESM7_ESM.xlsx-TableS7_SOTA_Clustering_VIT_IVC-Cluster_1

Genes (63): TIMM8A SOAT1 CSRP2 STT3B VDAC1 SLC34A2 AFG3L2 SNX7 RASSF4 ATP1A1 IQGAP2 RASGRF2 LYAR NT5DC1 SLCO2B1 ATP13A2 QDPR GART RRBP1 SLC25A30 SCD GOLT1B ERP44 AMT SHCBP1 PGM2 SRSF1 TAMM41 CAB39 TRIAP1 RGN ARHGAP18 ATP5F1A RDH13 MTFP1 COQ7 NANS TMED2 ISOC1 LRPAP1 C2CD2 FADS2 MIMS1 B3GALNT1 RALGDS ARL5A TMPO ATP1B3 UPP1 KNL1 ATP8A1 TMEM33 MTHFD1L PIM3 B3GALNT2 PARP1 NIPA2 CCNA2 CNIH1 GRHL1 LRP2 AGPAT5 NPC1
Column: 40104_2021_672_MOESM7_ESM.xlsx-TableS7_SOTA_Clustering_VIT_IVC-Cluster_2

Genes (95): RAB31 CRIM1 PPP1R18 CDKN1A NFAT5 KATNAL1 MACC1 NKAIN2 ITGB5 CDSN SLC40A1 C3AR1 GDI1 NIPAL1 DGKA KIF3C MYO1D REL DENND2D ANKRD1 ENC1 CTSB CKMT1A LAMA1 RUSC2 GPR143 SLC20A1 PDE2A ZNF462 ATP2B4 ABCB1 CTSK GBX1 DKK3 SLC13A4 PDGFRA PEAK1 FAM111A LPGAT1 PAPPA LY6G6C ADAP2 TGFB1 ABRACL YBX3 ARHGEF2 FN1 TPM4 MBOAT1 TG TRIB1 SPP1 GLMP CRYAB KIT ANXA8 ZDBF2 VAT1 MAML2 PEA15 ALS2 MYL9 MKNK2 YPEL5 SCEL ACADM BTG2 EMP1 OAT STK40 BHLHE40 MYCL CASP10 PLAGL1 GCNT3 ACTA1 CPD SEMA5A TM4SF1 HBEGF ANXA2 CAVIN1 SRXN1 ANXA1 CNN2 CASP8 CCDC112 HNF1B KIF1B IFFO2 IER3 COL17A1 BMPR1B UCHL1 MAP3K5
Column: 40104_2021_672_MOESM7_ESM.xlsx-TableS7_SOTA_Clustering_VIT_IVC-Cluster_3

Genes (78): SLC2A3 EFNA1 ADAMTS1 PPP1R16B TMSB4X FOSL1 CYP1A1 SAMD4B TTC3 DUSP14 CPLANE1 GABRP F2R CACNB2 MBNL2 APOA2 RND3 ETS1 HNF4A CACNA1E ATP1B1 UBTFL1 IL6 HSPA5 TFE3 WWTR1 PFKFB2 PRR13 DUSP5 EPHA4 UBE2H PITPNM1 AHCYL2 MADD SEPTIN9 SQSTM1 CXCR4 CALD1 SAT1 FGFR4 OTX2 CD99 OCIAD2 FTL FAM151A NOCT ARID5B GABARAPL1 DRAP1 PLK3 RUNX1T1 ZBTB20 CCN2 PAPSS1 DDIT3 CTSC RHBDF1 CDC42EP4 PPP1R15A PLET1 NUPR1 PLOD1 PKD2 DUSP1 FLNA CCN1 PALLD RRAS2 OTUD1 ULK1 STAT3 SERPINE1 ATF3 FGD6 EPHB3 STK17A MAP1A DMXL1
Column: 40104_2021_672_MOESM7_ESM.xlsx-TableS7_SOTA_Clustering_VIT_IVC-Cluster_4

Genes (282): TPM4 ERP44 MOB3B GBX1 CDKN1A ITGB5 AGPAT5 GABRP MBOAT1 ARHGEF2 PDGFA SQSTM1 PGM2 LPGAT1 GDI1 PDHB DUSP14 FOSL1 CYP1A1 RHBDF1 MTHFD1L DAG1 DKK3 IL6 TM9SF2 CDSN CNN2 SLC13A4 NPC1 SLC17A5 CACNB2 HACD2 WWTR1 EPHB3 FTL ARL5A ATP5F1A RALGAPA2 PEA15 CAB39 CLN8 GRHL1 TRIAP1 ETS1 CPD SEMA5A NKAIN2 NT5DC1 SMPD2 TMSB4X STAT3 CTSK HNF4A SUCLA2 SEPTIN9 QDPR CRIM1 AMER1 LIMS1 EMP1 SCEL APOA2 F2R PLET1 DRAP1 STK17A OCIAD2 B3GALNT2 ANXA4 RAB31 KITLG RUSC2 PFKFB2 IER3 UPP1 PDE2A EPHA4 ANXA2 SLC49A3 ATP1A1 TMED2 SLC20A1 GCNT3 ANKRD1 RUNX1T1 SAT1 SLC10A1 ENC1 RRBP1 SLCO4C1 ATP8A1 FADS2 SAMD4B SLC43A2 MKNK2 SLC34A2 RALGDS GATA3 C3AR1 NIPAL1 MIMS1 TTC3 CXCR4 ARHGAP18 CTSC DUSP5 MTFP1 FLNA ATP1B1 GPR143 ATP2B4 PIP4K2B SHCBP1 MAP1A COL17A1 VAT1 SLC2A13 NANS PPP1R15A LY6G6C GPAM NUCKS1 BTG2 FN1 PLK3 OTX2 LAMA1 SLCO2B1 KNL1 HNF1B SOAT1 FDX1 ATP1B3 RASGRF2 GPAT3 PKD2 IFFO2 PAPPA CYB5A NIPA2 CNIH1 CALD1 PLBD1 TFE3 CAVIN1 CTSB MCOLN2 NOCT ATP13A2 PIM3 CD99 B3GALNT1 TGFB1 CASP10 GALNT7 SNX7 FAM131C PRUNE2 KIF1B ANXA1 ISOC1 RGN BHLHE40 TXNDC16 PRR13 ATP6V1A PPP1R18 PITPNM1 FGFR4 REL ALS2 UBTFL1 CDC42EP4 OAT DUSP1 MACC1 GM2A RND3 PPP1R16B C2CD2 DMXL1 NUPR1 MYL9 HAVCR1 CCNA2 ACTA1 SRXN1 PDGFRA CERS6 LYAR HSPA4 ATF3 VDAC1 KIT TRIB1 TIMM8A CCN1 KIF3C MAML2 FAM111A SH3YL1 ULK1 MKI67 CACNA1E AFG3L2 LRPAP1 PAPSS1 VAMP8 NFAT5 ZNF462 SLC25A30 PARP1 PEAK1 CCN2 FGD6 SLC2A3 RDH13 ABRACL EFNA1 TM4SF1 SRSF1 ARID5B LRP2 GLMP GOLT1B CENPF HBEGF SCD CKMT1A RASSF4 GART TG ANXA8 STK40 CPLANE1 PLAGL1 STT3B DENND2D CCDC112 SLC40A1 CAT AMT DGKA ACO1 PLOD1 DDIT3 MBNL2 FAM151A AHCYL2 HSPA5 MADD TMPO IQGAP2 UBE2H GABARAPL1 PALLD UCHL1 ADAMTS1 KATNAL1 ACADM YBX3 BMPR1B GSTA4 SPP1 CSRP2 ZDBF2 CRYAB MYO1D OTUD1 COQ7 SERPINE1 ABCB1 MAP3K5 RRAS2 ZBTB20 SLC24A4 TMEM33 TAMM41 CASP8 YPEL5 MYCL ADAP2
Column: 40104_2021_672_MOESM7_ESM.xlsx-Table_S8_Meta_Clusters1-4_an-Gene_Symbol

Genes (29): SLC34A2 WWTR1 PARP1 PDGFRA YBX3 PGM2 RALGAPA2 TIMM8A CNN2 DGKA NFAT5 SRSF1 NUCKS1 SLC10A1 PAPPA FADS2 TPM4 RGN MYL9 ABCB1 ATF3 PLBD1 SOAT1 GART CSRP2 VAT1 SLC25A30 LRP2 AFG3L2
Column: 40104_2021_672_MOESM6_ESM.xlsx-Table_S10_Venn_Diagram_Symbol-Common_to_all_3_groups__elements_in_IVC_CO_VIT_CO_VIT_IVC
Caption: on FDR < 0.001 and log2 FC > 2 (Fig. 2 A–B, Additional file **6**)  Additional file 6: Table S10. Venn Diagram. The overlap of DEG among all based only on FDR < 0.001 and based on FDR < 0.001 and log2 FC>2. Table S11. List of gene comparisons among studies. Table S12. Proportions of genes up and down-regulated in the different embryo groups based on DEG and log 2 FC. Table S13. Ortholog annotation from Jan 2019 used in the study

Genes (882): CHAC1 PCGF3 ASS1 TSC22D2 LIG1 MTHFSD HSPA8 CERS2 FNDC3B POU5F2 EIF4G1 COA7 CHD7 SKP2 GLO1 OVOL2 SH3PXD2A FRMD4A PTGES ADGRA3 DNAJA1 NPAS2 TOP2A H2BC5 ZNHIT1 NUP62 PLCG2 KIF23 PTGFRN ERH ZNF182 GCSH SLC37A4 SF1 CDS2 ORC4 NDUFB11 CAMK2D RIPK4 SLC15A2 PIAS4 KRT19 LGR4 DOCK6 AKR1A1 MEP1B BTBD2 ITSN2 RNPS1 ERMP1 ARG2 ZMYM6 STXBP2 LRATD2 SGF29 CCDC15 PKIA THBD FAXDC2 POU2F2 MDK NSD1 PLCB3 CDC42BPB JMJD6 PTCH1 SLC16A14 PCYOX1 PPP1R10 SLC38A2 EIF3B IER2 ARMC7 TIMM13 LRIG2 ATF7IP2 USP53 ATP6V1C2 SULT1E1 STX17 STMN1 OXCT1 HENMT1 LAMB1 CPEB2 ARAP2 ASCL2 CNOT1 VGLL1 FBXO25 CNBP CHAF1A NUP153 UFM1 ISG20L2 MDM2 DDX39B TBC1D15 ZC3H6 LRRC59 CHCHD7 CRKL TMEFF1 TMX2 AP3D1 KIF21A TKTL1 PRKAB2 ZNF24 EXOG ZNF354A PRDX6 ITPR3 ZNF197 TRIP11 CDC42EP1 UBE2G1 AKIRIN2 KIAA0319L MYNN UEVLD CAMKK2 GRB10 DSG3 MANF CHEK1 BAD DDX42 MAGEF1 GPR137C GLRX MON1B TRA2B DDX19A SLC36A2 SEMA4C FADS1 ZBTB39 SPINT1 ZNF384 TRAF3IP2 PRELID3B RBBP7 PMEPA1 PHOX2A FSIP2 AKNA ARHGAP17 PMM2 SMTN UBR7 ARL8A CD55 FERMT1 ARMCX5 ATP13A3 TIMD4 LYN MCRIP2 MIPOL1 DNAJC11 AIMP2 PXYLP1 DPH2 BEND3 EIF4G2 G6PD ALG13 HDAC7 MYH9 ZDHHC4 ZDHHC2 STXBP4 CHMP3 PABPC4 SERPINB6 MCM3 WDR11 CREB3L1 H1-1 CDCP1 TRIM28 SUV39H2 SUPT4H1 LGALS8 ZNF322 PDXK KRT7 IRF6 SFXN1 LSM11 CSRNP1 SLC31A1 BLTP1 SGK1 ACAA1 ZNF318 PARP9 LMTK2 APPL1 ILDR1 RHOT1 TBC1D8 PPIP5K2 POLE HEXIM1 THNSL1 KIF1A NUB1 TMLHE ZNF592 RBM39 USP54 SRSF2 BET1L NCAPG CCNI NCOA4 TOP3A EML2 SERTAD2 ZYX UBQLN2 PCGF5 CTSV HNRNPH2 PRKCB USP48 CLK1 LAMB2 GPR137B YPEL2 CASQ2 ALAD NOP56 ECHDC1 CDC42SE2 CASD1 TACC1 PKN1 SESN2 ETF1 GOLGB1 HOOK3 SLC2A2 TIMCC RNF130 XBP1 NDUFAB1 PHKB KHNYN SH3BP5 LGALS3 DPRX KLF17 RBM47 IGF2BP1 NUCLEOLIN DEPDC5 RHOV ATP6V1E1 CSRP1 ETS2 MCL1 TIPARP ANKRD50 SLF1 TMEM87B UBAP2L CDV3 HEBP2 SON MRM2 OSBPL10 DOCK11 LDHB MFAP5 PTPN13 MYL3 EIF3A EPC2 PTBP1 ETV3 TLN1 SLC12A7 MAP3K20 UBE3C LGALSL BTRC USP1 NICN1 TECR PXDC1 AFF1 LGALS1 DLC1 ZFPM1 PHGDH UBE2Q2 SIRT1 DCUN1D3 EPHX1 AFF4 DNAJB9 AAK1 LIMA1 ZNF185 IQGAP1 GPCPD1 VPS36 SUFU GMNN OSBPL6 LATS1 ZDHHC5 DIS3L EPB41L4A CHD9 TNFRSF21 PLEKHA1 MANEAL MCM5 AASS HNRNPM MPC1 TMEM63B RABGGTB ESYT2 DMAC2 ATXN7 SOS2 SLC7A7 PLBD2 SRSF12 RHOU ZNF800 SLU7 KCNG3 CCDC85C CKB USP43 SRSF10 ASPNAT LMO4 EZR HNRNPL MGAT2 PLD3 RAI14 NCK1 RASGRP1 HBE1 TYK2 NCOR1 NDUFB10 HK2 KCTD10 MROH1 CCNB1 RCSD1 INO80 KRIT1 SLC43A3 RBM4B EWSR1 CACYBP ACTL6A CHRM4 H1-2 HDAC1 DHX15 CPT1A PPP1R14B RHNO1 NEURL1 ASAH1 UBE3B UBR5 DAB2 SSR3 CDK4 BRIX1 LIPE RUFY3 OPLAH CEP85 TOPORS RASA2 CALR YTHDF2 REXO5 SERP1 RC3H1 HSPD1 ADAM19 SH3GL1 FAM8A1 TXNIP ARHGEF18 DHFR SRSF6 FZD3 ARID1A IVNS1ABP COPG2 TERB1 SLC25A13 RHPN2 SIX4 MCM10 BRI3BP NFKB2 PON2 PEX10 CNTFR SF3B5 ZFP62 AZI2 DHRS1 TFAP2A LMNB2 CLDN8 ABHD6 ZNF76 FEN1 IKBIP ID4 CAST NTNG1 MMS22L PARVB SNRPB CDK6 ICMT AEBP2 SCNN1A PIP4K2A DUSP6 POLE4 CERS5 MRPL51 DEGS2 LYRM7 ATP8B1 SMPD3 NFKBIB JUND NOP2 PLCD1 KDM5B APP PRKCI TENT5B TMEM106B PECR CHD3 ZMAT3 PCK2 INCENP PAPLN FOXP1 GK VANGL1 ST6GALNAC4 PTPN9 AASDH HBP1 U2AF2 SUGP2 SKIL ZFP42 ZNF142 NAGA HNRNPA2B1 SMURF1 FBXO5 MYO6 ABHD4 VNN1 RBM3 PXK ARRDC4 CLIC4 RFFL METRNL LAMB3 CLDND1 TATDN3 PSPH POLB NHERF2 NUAK2 ARID4A PTPRF TCN2 SPECC1L ITPR1 APC RIOX1 CDC27 MICALL2 ZNF529 PAICS DEPDC7 PSEN1 CD200R1 PJA2 EED MCPH1 MCM2 SLC37A1 PURA GDPD5 CASS4 FBLN2 CRISPLD2 SPSB1 PELI2 ACAT2 RBM10 ZDHHC21 PANK3 SPTSSA MIEF1 SLC25A11 SLC39A4 GJB3 HSP90AA1 LSM8 NPHP3 PGPEP1 ABAT MAPK8IP1 NUTF2 ALDH7A1 KLF4 ARL4C SND1 SLC28A3 ABHD14B ZBTB26 MCFD2 GSS MEAK7 DAB2IP DAZL CLCN5 DYRK2 MRTO4 MYOF CPSF2 ATP6AP2 POLK LZIC SNX9 JPT2 GOLGA1 STIP1 DDX3X MRM3 RAB11FIP1 EPHB4 G3BP2 CYBRD1 RHOBTB2 RDH10 MST1R USP10 HNRNPC HIPK3 RREB1 NUCB2 WWC3 TRPV2 NOTCH2 RFESD MAN2C1 TINAGL1 ZBTB25 ELMO2 UBA6 ATP6V0D2 ACTR8 PPP1R15B FAR1 DPPA3 CEBPZ MSRB1 DLG3 YY1 SLC1A3 VPS13D PIKFYVE TRIM10 APOC3 PBLD CUBN CACNA2D4 PRMT1 PYGL HMGA1 GPATCH2 DNA2 SPOPL MEPCE ZBED5 COQ10B SMAD5 UGP2 BCAS2 JUP AAMP FH FOLR1 PHYH ZBTB37 EIF5A TJP3 HIGD2A TAGLN2 SLC13A5 RBPJ S100A11 RBMX PPP1R26 ELL2 M6PR CPEB3 MAN2A2 RBM7 MOCS1 RAB6A MACF1 ZFAT SMIM1 FBXO42 ZNRF2 MIB1 RIN3 DKC1 ERF RALBP1 SLC7A6 LENG8 HCFC1 PIM2 RHOD BLTP3A MCCC2 ARHGAP29 PFKFB3 CDK12 BID H1-5 WDR76 GRAMD1B ZNF277 SLBP SMIM13 MAPK14 SELENOS HERPUD1 MARCKS GLUL DENND5A REPS2 ZNF514 GALNT11 HTATIP2 ME1 ANXA3 ORC1 PPP4R3A ACVR1 SMAD1 OSTC EVPL BLTP2 PLEC ESRRB DOCK7 NARS1 KLF7 MMP14 MRPS6 CROT SCAF4 PORCN RBM4 CCDC14 SH3BP4 RAB1A DNMT3B TBC1D9B NECAB3 FCER1G ADAM33 INPP5D LCT AP2B1 CPS1 SIRAL1 ARRDC3 TUBB2B ELF1 DPAGT1 ABR SERPINB5 BTBD3 ITPRIPL2 HP1BP3 TP53BP1 VPS13A FAM13B CCSER2 ZNF239 APOA1 ABCA12 SCARB1 PRPF19 OAS2 ATF7IP GLRX5 DOCK9 TOP1 SLC30A1 TBC1D13 SURF4 PIK3CB ATP5F1D EPS15L1 RAB11FIP4 FMR1NB EPS15 NHSL3 KLF16 TCP11 SH3RF2 HSPE1 MAP3K4 LPP RRP8 BCLAF3 PTPDC1 CLDN6 MYADM SALL4 AGGF1 SPG11 CKS2 COX7A2L SPRTN MRPL12 EGLN3 ZNF248 ADIPOR2 DNPEP RRM2 NANOS1 XPNPEP3 CALCRL EPPK1 SH3D19 IPPK SH3RF1 SLC2A1 MAP2K5 WARS1 LHFPL2 POLR2B SLC26A4 KLF10 A2ML1 ALYREF AKAP1 ZFP30 SLC39A8 TCEA3 MAGED1 ZNF518A OTUD4 BRD2 ASPRV1 ACAD10 TRIM15 NOTCH3 SLC7A3 RBM19 TAF4B PPA1 KMT2A SLC66A2 CHST14 ZFP90 NSA2 KDM7A IDH3G H3C6 TRPC1 LAMC1 NXF1 R3HDM2 PCDH1 CIB2 COASY HABP4 ARHGAP5 ETNPPL NAA10 TP53INP1 SOX17 SMPDL3A FUCA2 DZIP3 LAMA5 EIF1 TP53BP2 SRC FGD4 TPM1 RUFY2 DDX39A GALNT3 CSTF3 PUS3 WDR72 NFYA FCHO2 ZNF484 ZNF207 SLC30A2 ZNF296 CLSTN1 CAMKK1 SLC6A9 ZMYND11 LARGE2 PYCR1 BNIP3 VEGFB CDYL2 KDM1B ATG2B SACM1L DNAJC16 TCF7L1 ALG5 PCF11 SUSD2 NOB1 LZTS2 INAFM2 MCM7 MAPK3 ARMCX1 PAIP2B ARIH1 NOP58 SINHCAF CEP290 TGDS ADD1 SNX2 CLUH SPTY2D1 ATP6AP1 NOLC1 RALB SFT2D2 MCM4 SMIM10L1 HOXD1 PTAR1 FAM169A SEC61A1 SMCR8 CD86 ARL5B SLC6A8 VWA5A KGD4 ZNF236
Column: 40104_2021_672_MOESM6_ESM.xlsx-Table_S10_Venn_Diagram_Symbol-1009_Common_elements_in_IVC_CO_VIT_CO

Genes (45): PIP4K2B GSTA4 SLC24A4 SLCO4C1 DDIT3 F2R EPHB3 FAM151A PLET1 DUSP1 SLC2A3 GM2A LIMS1 CXCR4 HSPA5 NOCT PPP1R15A EFNA1 UBE2H ANXA4 PPP1R16B DMXL1 CDC42EP4 RHBDF1 SH3YL1 PDHB CYP1A1 SLC49A3 HNF4A ARID5B SQSTM1 SMPD2 PKD2 MKI67 RND3 FDX1 FGFR4 GPAT3 SLC43A2 CALD1 SLC2A13 CD99 AHCYL2 TTC3 CTSC
Column: 40104_2021_672_MOESM6_ESM.xlsx-Table_S10_Venn_Diagram_Symbol-51_Common_elements_in_IVC_CO_VIT_IVC

Genes (132): PEA15 MIMS1 NKAIN2 NANS TRIB1 PEAK1 ADAP2 TGFB1 QDPR BHLHE40 REL ANXA2 MACC1 CCNA2 CDSN CTSB SLC20A1 CRIM1 CAVIN1 ETS1 SNX7 DENND2D STT3B GOLT1B COL17A1 SPP1 CDKN1A VDAC1 SHCBP1 HNF1B GLMP ATP13A2 CKMT1A MTFP1 ATP5F1A LRPAP1 MBOAT1 PPP1R18 FTL RRBP1 ACADM KIF1B GCNT3 PDE2A RASGRF2 CASP10 CRYAB UCHL1 DKK3 NT5DC1 TRIAP1 ARL5A IFFO2 CCDC112 MAML2 ITGB5 SCD ABRACL MKNK2 ATP2B4 KIF3C FAM111A ZBTB20 KIT C3AR1 ZNF462 TM4SF1 PLAGL1 CASP8 ARHGEF2 GPR143 LYAR CAB39 OCIAD2 RASSF4 IQGAP2 ANXA8 NIPAL1 BTG2 NIPA2 TG ARHGAP18 ENC1 OAT CPD SLC13A4 KATNAL1 ACTA1 ZDBF2 TMPO CERS6 HBEGF IER3 ATP8A1 ISOC1 CNIH1 SRXN1 B3GALNT2 AGPAT5 MAP3K5 AMT ATP1A1 TAMM41 TMSB4X SLC40A1 GBX1 TMEM33 ALS2 B3GALNT1 C2CD2 ANKRD1 BMPR1B LY6G6C NPC1 RALGDS SERPINE1 ANXA1 EMP1 YPEL5 FN1 CTSK SLCO2B1 LAMA1 MYCL TMED2 LPGAT1 ATP1B3 SCEL RAB31 MYO1D GABRP SEMA5A
Column: 40104_2021_672_MOESM6_ESM.xlsx-Table_S10_Venn_Diagram_Symbol-145_Common_elements_in_VIT_CO_VIT_IVC

Genes (385): NIPAL3 CHD2 ZBTB7A ZNF567 ZBTB33 RALA BTAF1 RBM22 CASP8AP2 GOLGA7 SRPRA TDRD1 CDC37 PTPRJ ZNF608 MGLL PPP1R9A CAMSAP1 DTWD2 LRRC28 PGRMC1 EFS RAD51B PARD3B AGTPBP1 STX7 CIAO2A TMEM170B RPS6KA3 SLC35A3 UBC TRMT1L EFCAB14 CARHSP1 FDXR AFAP1L2 KAT6A CEP250 PRPS1 ANKRD13A IL4I1 XRCC6 MME DCLRE1C METTL6 DSP SF3A2 GRWD1 PRPF38B CORO1C H1-6 BRPF3 EYA3 SEPSECS GALNT1 MED26 SLC60A2 RCHY1 USP22 POC1B NCLN ZNHIT3 EOGT SORBS2 ZSWIM6 SUPT5H PTK7 BCOR KMT5C KLF11 CDKN3 PPP6R2 ZNF704 KIAA1549 SPAG5 TJP2 PLCD3 DCUN1D2 H6PD LRRC8D SGMS2 PC COG6 ACAD11 GAB2 CHST9 FANCF MFHAS1 EIF4EBP2 USP28 JADE3 ALG10 LYRM9 NPM1 RABGGTA TRIM8 OSTF1 IST1 TGFB2 FOXJ3 CFL2 DCAF8 GRHL2 P4HA2 SERINC1 AMMECR1L CHPT1 GTF2H1 VPS8 NHLRC3 ZNF692 ARG1 FUT4 PLK2 TENT5A MINPP1 SLC25A32 ARL6IP5 BRDT ARL16 LAP3 RBM12 KCTD1 CACNA2D2 STK10 SMAD4 GSK3B ZFP91 LBR UNC13B RBM27 STARD3 MAP4K5 SUPT6H PRKAG2 HACE1 RPAP3 ASPM CCDC25 ZFP64 GIN1 INPP5B SLC16A6 DGKZ L1CAM POLR2C DEPDC1B MAU2 SERTAD3 RHOQ CENPE FLNC FEZ2 CTNNA3 EPB41L5 SOWAHC FBXO30 VPS13C SAP18 DVL1 MMUT TAP1 ATL3 TRADD PXN CAPG TUBE1 PPP1R21 DICER1 DESI1 TES KIAA1217 MAPK4 DHX38 PTPN3 MAFG EP300 BLM SHF ABHD12 VEZF1 TYSND1 ATF4 PPP3CC UXS1 HERC3 SGIP1 AASDHPPT POLR1C PUM1 TBC1D9 SRCAP ADNP2 WRAP53 SBDS HS6ST1 SEPTIN10 ARRDC1 ASNSD1 RPL10 SEPHS2 HIPK2 GOLGA4 SLC46A3 CABIN1 CERT1 HSP90B1 TAF1D DHX32 HYOU1 AXIN2 TXNRD3 MYO9B PPL SLC16A1 HELZ2 SLC38A9 NUDT4 ZNF283 ZNF385D LPIN1 TARBP1 ISYNA1 ACOT6 TTF2 CPNE3 CBX4 SLC24A1 F3 CORO1B EFR3A ZNF654 ELMOD2 TMEM9 TMEM260 CDKL2 FARP1 PHYHD1 PELI1 CDO1 SNRPC LSR MATR3 MTUS1 KCNQ5 SF3B1 HMOX1 KLHL27 CREBBP DDIT4 KMT2C WAC FXYD4 TBC1D14 FBXO33 DIPK1A GGH HEATR5A AK3 HYDIN NTAQ1 ACAT1 ARHGAP35 ZKSCAN7 CEBPB SLC19A1 SYNE1 WASHC4 ADAM9 ZNF598 PEX7 SLC10A3 HLCS UBE2F OSGIN1 SOWAHB NOX4 ARHGEF26 UBXN7 FBXW4 NUP98 IGFBP2 NLRX1 POU5F1 MEIS2 ARAF CEP170B STOM CEP20 UBA3 OSER1 RAB17 CHIC2 AKAP6 NMNAT1 ERRFI1 IER5 LYSMD4 VCL APBB3 NTN1 SLC29A1 NAA11 SKA3 BLZF1 AHNAK METTL9 IQGAP3 ARPC1A MSANTD4 ATG3 SESN1 KTN1 SP1 GSN PTP4A1 MREG ALDH1L2 SLK DIP2A SRA1 BTD PHRF1 METTL4 TFCP2 GNG2 FGD3 TMTC3 ARSB BPTF TUBGCP3 USP31 ENDOD1 MARCHF7 INIP AGL PMAIP1 GABPB1 FAF2 CPNE7 NAAA MECP2 LATS2 ATG4B MRTFA B3GNT5 LRRFIP1 SUN1 DYSF PALS1 TRAPPC11 ATF6 TALDO1 NIPAL2 TEX19 R3HCC1L ZNFX1 SLC37A2 JUN GPBP1 ERGIC1 UGCG SNIP1 EPB41L3 PM20D2 KPNA5 PDK1 SS18L1 PLEKHA8 CIRBP SSH1 BCL7A KLHL15 CALHM5 ZBTB18 CISD2 PLPBP ZBTB44 MTMR2 BRWD1 NBEAL1 STK24 DBR1 APOOL IDH1
Column: 40104_2021_672_MOESM6_ESM.xlsx-Table_S10_Venn_Diagram_Symbol-423_Elements_only_in_IVC_CO

Paper: PMC8932223 (part 4 of 6)
